Paper: PMC8207139
Gene lists read by software from the paper's tables and supplementary files (Rummagene). Names were converted to human gene symbols, whatever the organism studied; row order is not kept.

Column: Table_1.xlsx-Sheet1-Gene
Caption: Click here for additional data file
Genes (243): F11, SLC17A4, RAMP2, ASTN1, ADHFE1, KIAA1210, CELF4, SLMAP, CNTN3, DLGAP4, STK11, CD1B, KCNJ3, TRANK1, SLC25A36, DCLRE1B, PLXNA3, RHO, NUTM1, SEL1L3, TPSG1, SPOCD1, FRMPD4, BMP8B, MAP3K15, FPR3, TUT7, TRIM67, DCT, YIPF6, TECRL, USP51, SVOPL, TTN, IBSP, COL11A1, ADGRG6, SCMH1, PCDHGC5, ARSB, SPATA31D1, PTPN12, CCDC117, MED12, NBAS, ANKEF1, VWC2, SP4, RBM28, UBE2A, IMPACT, TSHZ3, MAX, VCPIP1, RHOXF1, PHOSPHO2-KLHL23, CNTN6, LAP3, GRIK5, ZNF727, ZNF460, B3GALNT1, RAF1, GRM8, BRWD3, AICDA, SRGAP3, TMEM59, SLC5A5, RLIM, CPS1, FAM47C, KCNH4, ITPR1, LYNX1, CTTNBP2, FERMT3, GNA11, MROH2B, MUC19, SH3D19, OR5K4, ECPAS, SPN, KRIT1, EPHA3, NOTCH3, RAB24, MED13L, ADGRG4, ZNF454, PIKFYVE, COL13A1, CACNA1A, SEMA4A, XRN2, TENT4A, KRTAP19-3, SV2A, DOHH, TEX2, F13A1, NR3C2, SCN10A, RGS4, PAH, STK4, ERBB2, TLE4, NID2, ATRNL1, SNTG1, CENPI, ACVRL1, TSPO, CCDC171, B3GNT2, SKOR2, TET1, SF3B1, OR5AK2, DLC1, NKD2, HABP2, OBSCN, KCNJ12, GNL3L, DMD, GALNT13, DCC, USP29, MYO1D, TP53, RFX5, PANX2, GRIN2B, OR4S2, CASD1, PHLDB1, MITD1, HRNR, RETNLB, RASGRF1, OLFML3, NF1, ZNF696, KCNK1, BCORL1, IRS2, GOLGA3, CHST9, CUL4B, MYO16, IQCE, CAD, CCDC180, RELN, PLA2G4A, SV2B, RB1, UNC13C, MYO10, SMG8, MUCL3, MAMLD1, GID8, FRY, DST, HSPA1L, ANK2, GPM6A, ZNF777, CCDC190, MRRF, CD300LB, ARSF, PLCH1, OTOGL, MAOB, CATSPERE, TRMT61B, ZNRF3, COL3A1, USP34, CNNM3, TBC1D15, AAK1, HSPG2, JAK3, GNB3, TAF1C, HMGB2, LAMA1, SPATA20, OR4K5, OR6S1, SYNE1, MAPK7, AHNAK, MET, TRIM4, SHISA6, JHY, PTX3, KNDC1, PRAMEF12, MYRF, ZSWIM8, SCN1A, TMTC1, MARCKS, MUC12, ETNPPL, BAZ1A, AGTR1, BRDT, ZNF804B, CREB5, HTR1E, PPEF1, NTRK3, SPEF2, TNR, ADAM9, H1-7, CSMD3, ZIC3, GLB1, OR4Q3, KLHL23, COL18A1, TIMP1, RGS6, CYP11B1, COL4A6, C19orf18, FCGBP, HAL, MCTS1, CDKL5, MON2, LEFTY2, BRAF
